Source: Rummagene, which extracts columns of genes from supplementary tables. Genes are given as human symbols even where the study used another organism, and not in the table's order.

Genes (11): ABCB1, ABCB4, ABCC1, ABCC2, ABCC3, ABCC4, ABCC5, ABCC6, FOXJ1, IGF2, TTR
Column: 1471-2199-10-68.nxml--Gene
Caption: different temperatures. Detailed primer specific conditions and oligonucleotide sequence information are given in Table **6**  Real-time PCR primer sequences and amplification settingsHNF4αHNF4αP1HNF4αP2FOXJ1IGF2TTRABCB1ABCB4ABCC1ABCC2ABCC3ABCC4ABCC5ABCC6MitATPase6

Paper: PMC2713241
